Paper: PMC11525462
Gene lists read by software from the paper's tables and supplementary files (Rummagene). Names were converted to human gene symbols, whatever the organism studied; row order is not kept.

Column: main.nxml-Table_2-Unnamed_0
Genes (5): ANXA7, ANXA2, FGB, VIM, COL6A2
